Gene lists read by software from the paper's tables and supplementary files (Rummagene). Names were converted to human gene symbols, whatever the organism studied; row order is not kept.

Genes (10): NKX2-2, KIRREL2, EN1, NCAM1, FOXA2, TUBB3, CCNB1, PAX6, SOX17, GBX2
Column: dmm-17-050323-s1.pdf-2-Target

Paper: PMC10924233
